Paper: PMC9318852
Gene lists read by software from the paper's tables and supplementary files (Rummagene). Names were converted to human gene symbols, whatever the organism studied; row order is not kept.

Column: pharmaceuticals-15-00892.nxml--Target
Caption: with reviews for novel and relevant compounds in the preclinical testing of these therapeutics (**Table 1**)  Targets and therapeutic compounds with antinociceptive and antipruritic effects. Abbreviations: KOR—k-opioid receptor; MOR—µ-opioid receptor; H1R—histamine H1 receptor; H4R—histamine H4 receptor; CB1—cannabinoid receptor type 1; CB2—cannabinoid receptor type 2; NGF—nerve growth factor; PAR2—protease-activated receptor 2TRPV1TRPV3TRPV4TRPA1TRPM8TRPC3KORMORH1RH4RCB1CB2Oncostatin MJAK-STAT signalingNGFPAR2
Genes (13): CNR1 CNR2 HRH1 HRH4 NGF OPRK1 OPRM1 TRPA1 TRPC3 TRPM8 TRPV1 TRPV3 TRPV4
